Paper: PMC11137368
Gene lists read by software from the paper's tables and supplementary files (Rummagene). Names were converted to human gene symbols, whatever the organism studied; row order is not kept.

Column: mmc1.docx-10-Genes
Genes (13): AKT1, ALK, BRCA1, BRCA2, CASP8, CDKN2A, CHEK2, DNAH11, EGFR, ERBB4, FOXP1, TBX3, TP53
